Paper: PMC5642896
Source: Rummagene, which extracts columns of genes from supplementary tables. Genes are given as human symbols even where the study used another organism, and not in the table's order.

Column: pone.0186200.s007.docx-0-Gene
Caption: rs1495741 (OR (95% CI) = 0.10 (0.03–0.33), adj P = 0.004) (Table 2 & **S2 Table**)  Pharmacogenomic association of candidate variants in the Singaporean population.(DOCX)  Click here for additional data file
Genes (13): CES1, BACH1, CYP2E1, SLCO1B1, GSTP1, XPO1, SOD2, MAFK, TNF, ABCB1, NOS2, STAT3, NAT2

Column: pone.0186200.s008.docx-0-Gene
Caption: results. Association with INH-DILI severity by ordinal logistic regression also yielded very similar results (**S3 Table**)  Association results for candidate SNPs with INH-DILI severity.(DOCX)  Click here for additional data file
Genes (12): MAFK, BACH1, SLCO1B1, NAT2, NOS2, SOD2, STAT3, CYP2E1, GSTP1, XPO1, CES1, ABCB1
